Paper: PMC12347469
Source: Rummagene, which extracts columns of genes from supplementary tables. Genes are given as human symbols even where the study used another organism, and not in the table's order.

Column: ijms-26-07187.nxml-Table_1-Genes
Genes (8): ANXA4, ATF3, CXCL8, IER3, RAB11A, RNASET2, SCARB2, TMBIM1
